Paper: PMC2361180
Source: Rummagene, which extracts columns of genes from supplementary tables. Genes are given as human symbols even where the study used another organism, and not in the table's order.

Column: 94-6602931a.nxml--Unnamed_0
Caption: moderately expressed and genes with CT values in the range 35⩽40 low or absent. **Table 1**  Relative RNA transcript expression (expressed as mean CT value) for all MMPs, TIMPs, EMMPRIN, MET, RECK, VEGF-A, TGF and EGF-R in bladder tumour tissue (n=113)MMP-23MMP-24MMP-25MMP-26MMP-27MMP-28TIMP-1TIMP-2TIMP-3TIMP-4EMMPRINMETRECKVEGF-ATGFEGF-R
Genes (13): MMP17, MMP9, MMP2, MMP15, MMP16, MMP8, MMP10, MMP12, MMP13, MMP3, MMP7, MMP14, MMP20

Column: 94-6602931a.nxml--Unnamed_2
Genes (11): MMP26, RECK, TIMP3, TIMP4, MMP23B, BSG, MMP28, MMP27, TIMP1, MMP24, MET
